Paper: PMC7969618
Source: Rummagene, which extracts columns of genes from supplementary tables. Genes are given as human symbols even where the study used another organism, and not in the table's order.

Column: 41598_2021_Article_85137.nxml--Gene
Caption: Cancer-specific survival in progressive and de novo MIBC patientsHR (95% CI)(A) Progressive MIBCCALD1Pathological stage(B) De novo MIBCLCORITGA5DSC3MSI1
Genes (24): ABCC9, ARL5A, C7, CALD1, CD44, COMP, CTSE, DES, FLNC, GEM, HIF1A, IDO1, ITGA5, MSN, NR3C1, PDCD1LG2, PGM5, RGS2, SFRP4, SMAD5, TWIST1, USP42, ZEB1, ZEB2

Column: 41598_2021_Article_85137.nxml--Unnamed_0
Caption: Cancer-specific survival in progressive and de novo MIBC patientsHR (95% CI)(A) Progressive MIBCCALD1Pathological stage(B) De novo MIBCLCORITGA5DSC3MSI1
Genes (5): CALD1, DSC3, ITGA5, LCOR, MSI1
